Paper: PMC9999495
Gene lists read by software from the paper's tables and supplementary files (Rummagene). Names were converted to human gene symbols, whatever the organism studied; row order is not kept.

Column: 13018_2023_Article_3664.nxml--Gene
Caption: (Omega Bio-tek, Norcross, GA, USA). The knee cartilage samples were placed in paired RNase-Free **1**  Primer sequences for qPCRMiR-760MMP3MMP13ADAMTS4COL2A1AggrecanHBEGFCBLCAMK2GMAP2K1ADCY1RPS6KA3U6β-actin
Genes (10): ADAMTS4, ADCY1, CAMK2G, CBL, COL2A1, HBEGF, MAP2K1, MMP13, MMP3, RPS6KA3
